Source: Rummagene, which extracts columns of genes from supplementary tables. Genes are given as human symbols even where the study used another organism, and not in the table's order.

Genes (159): CES5A, VAT1, NPIPA7, TMEM191B, CBARP, AKAP1, REPS2, SUGP2, NUMBL, SRXN1, LIPC, MEI1, SUMO3, CALB2, JPH3, KCNE2, HSD11B1L, PRRT2, TUBG1, CDKL5, ZNF726, GNA11, KPNB1, CDIN1, MINK1, SPNS2, MYCBP2, ZNF48, TBC1D16, ALG1, WDR45, FRMPD4, GALR3, PGBD4, ZSCAN1, DACT1, BEAN1, CDK5R1, SPOP, APP, RETREG3, AP3D1, PMEPA1, LMO7, CHMP1B, PIN1, MYH10, ACLY, KIAA0753, BRCC3, TMEM62, CACNA1F, FLOT2, ADARB1, MOCS3, ZC4H2, PALM3, DYRK1B, AFG3L2, UBQLN2, PCNT, CAMSAP3, ASMT, KNSTRN, GPR137C, TRMT61A, DCAF4, CHRNA7, CARM1, TEF, DOK5, FBXO31, SLC9A5, TMX4, PPM1F, PLXDC1, CASKIN1, KRT23, MPND, PNPO, SERINC3, AP2A1, ZNF468, KLHDC4, PNPLA3, ACTR5, PPFIA2, AP3B2, ATP1A3, CACNA1G, CCDC47, PARP6, MAGEE1, ERVK3-1, SEPTIN5, WIPF2, PTGES3L, VPS35, C1GALT1C1, MMP15, MIS18A, NPTXR, DDX24, ZIK1, ST13, LARGE1, KSR2, R3HDM4, ZNF667, FOXRED2, ZNF628, MAPK1, POLR2A, NAA20, CDKN3, ADSL, PDHA1, ZNF528, ALKBH6, SYS1, DCC, WDR24, FADS6, STRN4, ARHGDIG, CHTF8, RTL6, FGF22, AP1M1, ATRN, PABIR2, PI4KA, DYM, CERS3, AP1S2, SCG5, ZNF814, FAHD1, CLTCL1, IDS, CNTNAP1, ZCCHC12, NOTUM, CCDC120, SLITRK1, ARIH1, AR, KREMEN1, BAIAP3, PHKB, ZNF534, CBX7, GAREM1, PACSIN2, UNC119, ZNF681, MTHFD1, PIP4K2B, TFE3
Column: elife-70779-fig8-data2.xlsx-Raw_enrichment_results-Unnamed_1394
Caption: of the adjusted p-value of each term. See also Figure 8—source data 1 and **Figure 8—source data 2**  Enrichment results of the genes in the consensus module (colored ‘turquoise’)

Genes (160): MAGIX, SPIN3, RBBP7, NHS, DHRS13, ASIC2, HAP1, ADISSP, ZSCAN29, ATP9A, SLC12A6, PIGS, CHRM5, CHAF1B, SCRT2, HOMER2, ARL4D, PRR15L, SYNGR1, PGAP6, AMFR, ZFYVE1, PARVB, GNB1L, SLC25A17, SH3KBP1, LRRC36, LASP1, AP1B1, RUNDC1, PGRMC1, MPPE1, TOM1, ADAMTS5, PPP4R4, DAAM1, PRPS2, RORA, ZBTB25, FBXL16, CFAP61, MED31, BECN1, BAG5, DESI1, ZNF134, JSRP1, CFAP119, SREBF2, ARMC7, CCDC120, ZNF845, ZNF534, WDR7, CBX6, PTGES3L, TM2D3, MYCBP2, BAHD1, PLCB1, TBKBP1, DDX3Y, CLIP3, YIPF2, ZFY, ANKRD54, LONP1, ARMC6, MLST8, CACNG2, NUP50, ZNF132, CEP76, CCNDBP1, SGSH, GCH1, CFAP20, EPS15L1, ASXL3, KLHDC4, SCEL, UBXN6, ZNF28, ZFP28, PKIG, RS1, TUBG1, CELF5, RFC5, ATRX, CA10, CTU2, ZSCAN1, GRIK5, EFNA2, MEIOB, PALM, ZNF385C, FKRP, CELF6, CTSA, CCDC106, IL17RA, TMEM185A, LONP2, CDC6, CMTM1, LIPG, ARSL, RAC3, METTL22, MOSPD1, GRIA3, RAB22A, PPM1F, GNPNAT1, ERVK3-1, SENP3, UTP4, WDR45, MYBBP1A, SLX9, CDIPT, BBS4, SEPTIN5, URB1, SLC6A15, ARVCF, CBLN4, JPH3, PPP1R16B, NPIPA9, SCN4A, C17orf107, CACNB1, SLITRK5, EGLN2, PRKACA, VSTM2B, TSPOAP1, SHFL, KISS1R, FAM117A, RANGAP1, ORC6, SCG5, SYNJ1, PJA1, PSMC4, PHLPP2, MEIS2, SERPIND1, BCR, RCVRN, TTLL1, PPP1R3F, ATF5, COL6A1, UNKL, CLEC4G
Column: elife-70779-fig8-data2.xlsx-Raw_enrichment_results-Unnamed_1395
Caption: of the adjusted p-value of each term. See also Figure 8—source data 1 and **Figure 8—source data 2**  Enrichment results of the genes in the consensus module (colored ‘turquoise’)

Genes (159): RTL8C, FTCD, ASGR1, VAPB, SLC12A6, IFNAR1, FXR2, SIM2, SSTR3, KLHDC4, FLOT2, RUNDC1, ZNF331, PGP, KAT7, RSPO4, ADGRL1, ZNF468, ZNF551, TUBGCP4, TMSB4Y, CMTM4, SEZ6, BTBD1, CACNA1F, SEZ6L2, PAK5, CBARP, PGBD4, CAMTA2, XIAP, NOL4, STAC2, NHS, SNAP29, N4BP1, B9D2, PLPPR3, CD99L2, DUS1L, SPRED1, TMEM121B, WSB2, KRT222, ZSCAN18, TANGO2, ZNF280B, VAT1, NEDD4L, NIP7, STS, DUSP3, INSM1, TNFRSF13C, GLRA2, RAI2, USP27X, FBXL19, PIGQ, FZR1, ZSCAN22, ZNF335, SYNGR3, PWWP3A, TIAM1, SLC25A42, CSNK2A2, LRRC37A3, GAS7, ZNF546, ARIH1, CBX7, ZNF574, DZIP1, LASP1NB, PTGES3L, MLLT1, ANGPTL6, NDFIP2, EPN1, HDIP1, SLC2A11, JKAMP, CCNE1, LPCAT4, RBFOX2, MIEF1, ZNF470, SPIN2B, CLCN7, TMEM132E, MAP7D2, RIOX1, WDHD1, TCP10L, TOM1L1, RTL6, BMP4, NEFH, L3MBTL2, STEEP1, ACLY, ZNF821, HSD11B2, CTU2, MYO5B, SLC35E1, ZSCAN29, MCAT, SEMA6B, MAGIX, PGK1, WDR45, SLC26A11, CDC25B, PPEF1, OBI1, GNG13, ZNF28, HCN4, ZNF529, TSPAN19, LINGO3, FAM110A, ARHGAP35, ZNF324, C19orf12, SIRAL2, CDT1, CCDC32, RTL10, PPP1R13B, ADARB1, MRPL10, NFE2L1, MTMR4, SEH1L, TIMM29, ABAT, ZNF473, ALOX15, PRR36, AKAP5, NUDT21, DLG3, KCNH4, KCNK15, TUNAR, SACK1D, EIF3L, GDE1, ZFP64, TUBG2, NALF2, JPT1, TLN2, ARHGDIG, AFG3L2, ZC3H7B
Column: elife-70779-fig8-data2.xlsx-Raw_enrichment_results-Unnamed_1396
Caption: of the adjusted p-value of each term. See also Figure 8—source data 1 and **Figure 8—source data 2**  Enrichment results of the genes in the consensus module (colored ‘turquoise’)

Genes (160): ANKEF1, COX11, RIMS4, SHBG, HUNK, TM6SF1, CACNA1I, PCNT, MED26, ICAM5, STX1B, MAPRE2, EFNA2, MYADM, TSHZ3, GGA3, NKRF, GABRQ, EDN3, SLC1A6, DEDD2, THUMPD1, ZNF584, MED16, NETO2, SMARCA4, ZSCAN5B, SPTB, ZNF382, RSPH14, TUBGCP4, ZNF329, UBE2Z, NPTX1, VAT1, GLTPD2, TDRD9, NLGN4Y, BBS4, SCARF2, ZNF845, HAP1, GART, NTHL1, ASPDH, CACNG5, PLXDC1, ITGA3, TOP1, TMPRSS9, CDKN3, CBFA2T3, ZFP3, ZMYM3, ZNF671, PDHA1, SLC12A5, FOXRED2, TGFBR3L, PCBP3, SCML2, NUP50, FBXO34, PPM1E, RTN1, AURKA, DHRS13, ATP6V0A1, PEX26, MAPK8IP3, RPUSD2, ARL4D, SLC7A4, SMIM45, GIT1, CDT1, DCAF12L2, RNMT, RSPO4, AP5S1, DDX3Y, TINCR, EIF1AX, CABIN1, TMEM74B, RNPS1, PSPN, TEF, NAPB, DLG4, NHSL2, NPTN, MPP3, HS6ST3, PSMD7, PDXP, NPAS1, SLITRK1, SLC16A8, C14orf132, USP27X, ATP6V0D1, TSLIG3B, SCO1, SMIM17, MAGIX, SP6, ZNF385C, THOC5, APC2, MBD1, PGAP6, SHROOM2, RRAD, ACOT4, FASN, SLC9A6, NDFIP2, NTS, ZNF830, CLCN5, MAP3K10, CTU2, CBLN1, HDX, SYNGR1, LPCAT4, SYNJ1, TAOK3, MC4R, AP1S2, TP53BP1, CEP76, GTSE1, ZCCHC3, SLC12A6, GINS3, ZNF468, TMEM186, CCR10, RUNDC1, ZXDB, RANGAP1, SYP, ARVCF, TMED6, TPM1, MFSD12, OGFOD1, GRIK5, KCTD13, SEPTIN3, RAB40C, GJD2, TTLL12, CCNE1, FBXL20, HLCS, BORCS8, CACNA1H
Column: elife-70779-fig8-data2.xlsx-Raw_enrichment_results-Unnamed_1397
Caption: of the adjusted p-value of each term. See also Figure 8—source data 1 and **Figure 8—source data 2**  Enrichment results of the genes in the consensus module (colored ‘turquoise’)

Genes (158): NEUROD2, TMEM38A, LIG3, RRP7A, KDM5D, PNMA1, NIPSNAP1, PTPRT, DYRK1A, RTN4R, GNAZ, DUSP3, KLHL10, TMEM191C, ADSL, SUDS3, ZSCAN5A, FHL1, NUDT10, CBFA2T3, CSNK1D, KLHL22, SEPTIN6, SLITRK5, SH3KBP1, NEURL4, ZNF544, SYNJ1, PANK2, MEIS3, CDH22, HEATR3, DESI1, COASY, MINK1, KITLG, RHBDL1, TP53BP1, SEH1L, SPC24, ZNF845, ASPG, CACNB1, MPPED1, MGAT3, GSKIP, GOT2, KCNH4, SYNDIG1, BAIAP2L2, LRRC4B, CDIN1, CES3, PNMA3, SMARCA1, SNAP25, PDK2, CTCF, CD276, EFNB3, PEG3, TERF2, CNKSR2, CNTNAP1, ZNF526, MSL3, NONO, GPX2, SIX4, RAB11FIP3, ZNF814, SLC6A4, ITFG1, ADPRM, HCN4, AKAP8, ZNF711, HLF, ARHGEF9, SNPH, PNPO, OXGR1, ZNF567, IL17RA, TUBA8, TTC9B, GNG7, FDX2, TRIM37, RNF152, ZNF574, ADORA2A, PKD1, CSNK1G1, PHOSPHO1, RAD51, SKA1, NRSN2, ANKRD27, REXO5, GRB2, NBR1, VAT1, TSHZ3, PMM2, SLC25A23, TANGO2, ZNF668, CDKL5, GCAT, ARL2BP, FAHD1, ZNF778, CSTF1, BAIAP2, SLC35F4, UBE2I, MAP1A, APC2, PITPNM3, CACNG4, GCH1, IFNAR1, RASGRP1, NCAN, SYP, ABCA3, CERK, KCNS1, R3HDM4, GJD2, CLCN5, ZNF132, CDT1, COL6A1, CACNA1F, SLITRK1, SLC5A3, SYAP1, RTL5, DOC2A, TCF20, PLK5, GLG1, ZNF331, PRKCG, LPCAT4, CACNG2, SNAPC2, ZC3H7B, LSM14B, INO80C, PIP5K1C, ZSCAN2, SEZ6, ZNF519, SAFB, MPP2
Column: elife-70779-fig8-data2.xlsx-Raw_enrichment_results-Unnamed_1398
Caption: of the adjusted p-value of each term. See also Figure 8—source data 1 and **Figure 8—source data 2**  Enrichment results of the genes in the consensus module (colored ‘turquoise’)

Genes (160): SRRM4, ZBTB45, HAPLN4, TEF, SMG8, TP53RK, NOB1, ARL4D, CRB3, ZNF749, ATP2B1, PVALB, PI4KA, ZNF410, ELAVL1, STAC2, REXO1, SERINC3, PDHA1, FAAP24, ZNF875, DCC, ZNF582, FTCD, PPP1R3F, DIRAS1, RAD51D, COASY, ANKRD27, PPIP5K1, FAM209B, DEDD2, GRIA3, PHKB, B3GALT5, NPTN, GART, MLX, SLC39A6, RBBP7, WDR24, MEIS2, TMEM179, KISS1R, ZNF778, TJP3, MCHR1, ZSCAN1, PEX26, CDH7, ESCO1, KLK5, CPNE7, CDH8, MEIOB, ZNF74, ISM1, CCNF, RNMT, IFNAR1, FRMPD4, UPB1, DACT1, MEI1, RS1, WIZ, PRR15L, NBR1, CBFA2T3, LDAF1, MYADM, SAMD14, PACSIN2, TMEM184B, RAB15, KLHL34, SLC38A6, GJD2, HAPSTR1, MIEF1, CSNK2A1, APMAP, CHAF1B, TMEM191B, UBE2L3, GCHFR, INSYN1, NUDT11, CCNP, RTN4R, AMER1, NF1, MBNL2, MPP3, DCT, CDIN1, MAP2K4, HRH3, TOX3, ZNRF1, CX3CL1, EVPL, NF2, CAMTA2, GIT1, ANKRD54, FSIP1, RRP7A, CACNG7, TLCD3B, NAP1L3, VRK1, KCNAB3, ACLY, GSK3A, PNMA6A, TAFA5, NHSL2, FKBP1A, CARMIL2, PDE4A, ZNF331, TBC1D22A, RAB26, SULT4A1, NXPH3, MMD, FGF13, HSD11B1L, ZSCAN22, PLK5, WDHD1, CITED1, OCRL, RAB3D, BCR, LSM12, PGAP3, BAIAP3, CACNG1, SIN3B, PIGQ, PRSS8, TNK1, MAP1A, CES4A, SS18L1, BECN1, ZNF592, FOXK2, RNF24, MAP7D2, WFDC2, CACNA1F, PVALEF, PIF1, KIAA0753, KPTN, SLITRK5, NUDT10
Column: elife-70779-fig8-data2.xlsx-Raw_enrichment_results-Unnamed_1399
Caption: of the adjusted p-value of each term. See also Figure 8—source data 1 and **Figure 8—source data 2**  Enrichment results of the genes in the consensus module (colored ‘turquoise’)

Genes (158): SEZ6L, ALG12, SPATA2L, VN1R1, RIMS4, DAAM1, SLC6A4, CD276, USP27X, REXO1, ADAT1, GSPT2, CDC50B, GPHN, LONP2, ISLR2, DGCR2, SRXN1, NFE2L1, CIAPIN1, TDRD12, THOP1, AFF2, GALR2, ENTPD6, PRDM15, ZNF584, DCT, RAB40B, GPR176, RHOV, TMX3, TM6SF2, ZC4H2, KLHL22, BEAN1, RPGRIP1L, NAP1L2, CABIN1, SPRED1, KLK10, SLC5A3, NUDT4, NLE1, CACNG8, CITED1, SIRPA, TASP1, FBXL16, PTGES3L, CTSA, RHOT1, CDIN1, MAP7D2, GPATCH1, YPEL1, MLLT1, MPP2, ZNF667, DUSP3, EXOSC6, PACSIN2, PRPS2, REPS2, ADSL, DCAF12L2, TTLL1, KCNH4, YPEL2, CPNE7, KLF16, SLC25A17, ATCAY, EIF3L, NUDT11, MTFMT, CIC, KCNB1, PLPPR2, MOCOS, ARL4D, ZNF526, CEP170B, MEIS2, PSMD12, BCL11B, G6PC3, NLGN2, DNAJC28, SLC35D4, NAPA, SPOP, PARD6A, EIF1AX, CASKIN1, RAE1, UNKL, SERPIND1, ATP2B3, CDKN2D, SLC9A5, UTP14A, CABLES2, PPP1R3F, CIT, SREBF2, PRSS36, CBARP, ADAMTS10, RETREG3, PNPLA5, PPIP5K1, KCNJ4, FSCN2, ESCO1, PDZD9, PLD3, SH3KBP1, MBTPS2, LOC122526780, ZNF569, ALOX12B, TUBB4A, SYNGR3, FAM161B, ZCCHC3, PRKCG, WDR7, MYADM, KCTD17, MAPK3, TMEM191B, CABP7, TEDC2, PCNT, ALPK3, PPP1R9B, OCEL1, SIM2, RAP2A, NOG, GRIN2A, GID8, ADRA1D, PSMD3, MLX, FBXO34, EPS15L1, RAB40C, ELAC2, FBXL20, ZFP3, ZNF778, TAFA5, HS6ST3, ZNF329, FAM133A, CKMT1B
Column: elife-70779-fig8-data2.xlsx-Raw_enrichment_results-Unnamed_1400
Caption: of the adjusted p-value of each term. See also Figure 8—source data 1 and **Figure 8—source data 2**  Enrichment results of the genes in the consensus module (colored ‘turquoise’)

Genes (157): BICDL1, EEF2K, GART, DGKE, ATF7IP2, ELAVL3, SLC7A4, GFOD2, DZIP1, N4BP1, ZC3H12B, DOP1B, SMARCA1, LSM12, NF1, IPO5, DIAPH2, ALG12, FHOD3, PMEPA1, SYT16, NEDD4L, PNPLA3, MLST8, CHRNA4, PAFAH1B3, TBC1D24, EIF2S1, NMRK2, MBOAT7, UBE2Z, SPRED1, RANGAP1, SLC25A41, COX10, TRAPPC2, USP27X, UPB1, CKMT1A, CLCN7, PI4KA, ZNF554, PRKCG, LRRC36, NDUFAF5, SLC25A14, ST13, CPNE7, SLC37A1, SLC16A2, MRPL42, TUBG1, NHS, CSNK1G2, KPNA2, DOK6, HDAC5, DGCR6, MEIS2, EFNA2, CILP2, TSLIG3B, PNCK, CMTM1, TNFRSF13C, PABPC1L2B, CIC, CARM1, JOSD1, NUDT10, ATP6V0A1, PITPNM3, ZNF570, ZSWIM9, SLC25A17, NEUROD2, FTO, YWHAB, RASL10B, HPS4, OR7D2, NTHL1, ZNF324B, TTLL12, SNAP29, SLC35F4, OXGR1, RMC1, PTGIS, VAT1L, TNFSF9, NTRK3, PDYN, SPTBN4, VPS18, SPATA2L, C17orf75, MPP3, POLR2C, RNF157, GNG13, HES7, ZNF48, TRIM72, XYLT2, ASGR1, TBCD, TMEM185A, VSIG10L, CYP1A1, NOP56, JKAMP, RHBDL1, MAGED4B, AHNAK2, RETREG3, EIF1AX, KLF16, PYGB, SLC16A8, COQ6, ZNF335, SENP3, FANCA, WDR88, NRSN2, LRP3, KAT7, CLTCL1, AARS1, MOV10L1, BABAM1, MAPK1, CYP46A1, CNKSR2, CCDC157, PRNP, DHX40, RUNDC1, ARHGDIA, DYRK1A, ZIK1, ZNF544, PTCHD1, PDCD7, DUSP3, INSYN1, GCAT, FAM110A, IL17RA, ZFP28, CKMT1B, SLC35E1, CACNG7, SLC35D4, EIF2AK4, MSL1
Column: elife-70779-fig8-data2.xlsx-Raw_enrichment_results-Unnamed_1401
Caption: of the adjusted p-value of each term. See also Figure 8—source data 1 and **Figure 8—source data 2**  Enrichment results of the genes in the consensus module (colored ‘turquoise’)

Genes (159): ARSG, MAFG, LTBP4, ZNF530, RASGRP1, YIPF2, PGBDF, LIN52, MCOLN1, HDAC5, ARMH4, PTPRA, CSNK1G2, ZC3H7B, CBLN1, CILP, EML1, DISP2, SPATA2, SMIM45, FANCA, PHOSPHO1, CACNA1H, RAPGEFL1, DOK4, NUDT11, CELF4, EDC4, EEF1A2, PANX2, CKMT1A, RNF215, GINS1, PGAP3, DLG4, PRR19, VAMP2, NBR1, PYDC1, SLC23A2, AP1S2, LRRC37B, CCR10, ZNF324, WDR76, CHAC1, QTGAL, MPP2, MPPED1, MN1, PDZD4, COASY, PABPC1L2A, ANKRD29, SPATA2L, CRB3, RAP2A, MED26, GNAO1, KLHL34, TUBG1, SAMM50, APC2, TMUB2, STK24, PCDH19, HSFX1, TCF25, HSD11B2, ZNF57, FAM156A, ACOT9, TMEM74B, BTBD2, MPP3, NTN4, LENG9, CDYL2, WDR4, SERPIND1, ZNF653, SLC5A3, SEPTIN5, EEF2, ZNF649, KIAA0753, STOML1, HS3ST3B1, GPR173, ZNF470, NEXMIF, RTN1, FXR2, MTHFD1, PSMD11, CHAF1B, RAI2, TMEM229B, TMEM191C, ITGA3, IL34, TSLIG3B, ANKRD54, ZNF562, RMC1, EDN3, MAPK8IP3, ATP6V0C, CA4, WDR24, PKD1, OCRL, SGSM1, ARHGAP36, AR, LMAN1L, CSNK2A1, KCNQ2, RAB35, DDA1, DET1, CNKSR2, ZNF280B, NUDT10, HS6ST3, NOP56, PGP, PAFAH1B3, CMTM4, PEX26, CFAP119, MC4R, EPN3, PRPSAP1, POLR3E, PBX4, CACNG7, DPF1, DNAL4, KCNJ4, ST13, LRP3, GRIN2D, ERVK3-1, DGCR2, IGSF5, CBLN2, SEPTIN3, SPRED1, CACNG8, SLC12A5, CLEC16A, JAG2, KCNS1, P2RX6, AKAP1, MACROD2, L3MBTL2, GPI
Column: elife-70779-fig8-data2.xlsx-Raw_enrichment_results-Unnamed_1402
Caption: of the adjusted p-value of each term. See also Figure 8—source data 1 and **Figure 8—source data 2**  Enrichment results of the genes in the consensus module (colored ‘turquoise’)

Genes (157): PCP4, EIF2S3, GPI, KCNJ14, MPP2, ZNF843, UBE2O, PDPK1, DDX28, PPP2R1A, GRK3, FAHD1, XBP1, SIM2, TUBG2, CDH22, SYNDIG1L, CDR2, FBXL19, SYAP1, RTL6, TMEM145, PKNOX1, ARG2, TRIM69, NLRP2, DENND6B, TEF, TTC39C, TUBA8, SPIRE2, NAP1L2, ARK2N, IPO5, ZNF30, EEF1A2, GPR173, CA7, PIN1, SHBG, SEPTIN3, GNB1L, BTBD2, ZBTB7A, ECSIT, OXGR1, ZNF134, C20orf202, MYADML2, ATP6V0D1, LSM12, YBX2, GNAZ, HACD3, ZBTB25, APPBP2, CNTNAP1, CHAF1B, CDS2, MBTPS2, GABRA3, WIPF2, L1CAM, NUMBL, COG1, RNPS1, ANKRD29, SPINT2, CLUL1, LOC122526780, DACT1, TSPOAP1, PRR19, UBOX5, WDR76, PCSK2, SNAP29, ZNF835, PLK5, STK26, FSIP1, SULT4A1, CACNG8, RAB26, BCAS4, FBXL16, TIMM29, MBOAT7, TMEM191C, EIF3L, CMIP, SCML2, ATXN7L3, CACNA1G, RHBDL3, TMEM38A, XPNPEP2, TCF20, AMDHD1, KATNB1, CCL3, CAMSAP3, ZNF286A, PDK2, FANCA, PGK1, MAGED4B, TSPYL2, SIRT4, TNFRSF11A, HEATR3, ZBTB45, NETO1, DNAJC5, HROB, HRH3, NANP, CLTCL1, SEC14L4, RANGAP1, SBF1, KNSTRN, AP3D1, ARL4D, RANGRF, PTPRA, PSMD3, TPSB2, SRXN1, WFDC2, CPLX3, SIX4, KLHL34, ZNF93, NUDT14, TUBB4A, ISLR2, CHP1, NPTXR, NXPH3, GTPBP3, ZNF584, PJA1, MAPK1, CDK5R1, TM9SF2, EVL, MLX, ZNF77, RMI2, AMFR, MC1R, NUDT11, TMEM35A, MESP1, VAC14, RASGRP1
Column: elife-70779-fig8-data2.xlsx-Raw_enrichment_results-Unnamed_1403
Caption: of the adjusted p-value of each term. See also Figure 8—source data 1 and **Figure 8—source data 2**  Enrichment results of the genes in the consensus module (colored ‘turquoise’)

Genes (157): FASTKD5, TMEM191B, ADCYAP1, SIM2, PEG3, BECN1, CDH13, ABCA3, CDKL5, UBOX5, CENPV, ASB16, SNPH, NDEL1, RTL10, TCF20, ZNF610, ZNF587B, CA10, JKAMP, AP3D1, TIMM8A, MBOAT7, SEZ6L, CYTH2, PPM1E, ZNF441, ZNF280B, REXO1, RUNDC3A, RTF1, MSL1, LENG9, SEPTIN5, CALB2, U2AF1, FSIP1, ULK3, GNG13, SLC38A6, CYP1A1, STX1B, GGNBP2, TTC39C, BAIAP2L2, PTCHD1, CDH7, CASKIN1, UNC13A, ZNF521, RAB37, MBNL2, NUP50, SMARCA4, RRAD, TLK2, GPC3, MEGF8, TOX3, CHIC1, MAP2K1, ESRP2, ZNF132, FAM156A, CLEC4G, MAGED4B, CHGB, IQSEC2, CYGB, TPX2, TSPYL2, DUSP3, SBF1, TNFSF9, CABLES2, P2RX6, LTBP2, NEURL4, TCF25, MED31, TP53RK, PDCD2L, EGLN2, KREMEN1, ZCCHC3, CBX6, TUBB3, ADNP, RRP7A, DNASE1L1, MAPK1, TRIM69, NALF2, CHM, HS3ST2, PRDM15, RBBP7, CCR10, BFSP1, SHFL, CREB3L3, ZC3H7B, GATC, SPOP, ZNF682, G6PC3, RDH13, KRT23, CTCF, SAMD10, ELK3, CATSPERG, LSM12, NOTUM, ACOT9, SPIRE2, UBE2I, TLE6, PCCA, ZG16B, ZNF830, SORD, GPR176, STK24, BTBD6, SLC25A14, USB1, SLC35E4, C17orf75, TMEM145, SNN, SCRT2, PDK3, HLCS, MAPK8IP2, NUDT21, ACOT8, MESP2, STMN3, DEGS2, EFNB3, BAHD1, BCR, MEIOB, FXYD7, CSDC2, SAMD14, GABRQ, ARK2C, TUBG2, JSRP1, AKAP5, GALR1, SLC5A2, PNPLA5, SIN3B, RDH11
Column: elife-70779-fig8-data2.xlsx-Raw_enrichment_results-Unnamed_1404
Caption: of the adjusted p-value of each term. See also Figure 8—source data 1 and **Figure 8—source data 2**  Enrichment results of the genes in the consensus module (colored ‘turquoise’)

Genes (156): DMKN, FSD1, CSDC2, DHRS11, MC1R, GID8, RASL10A, KLF16, ZNF626, AREL1, FAM156A, PSMD11, ASPHD2, ZNF69, WARS1, CABYR, DNAJC5, KRT17, ZNF814, DLG3, ZNF528, LPIN2, ZWILCH, LINGO3, SLC16A2, NLRP2, MYH10, ARHGAP36, SPC24, RPP25, OSBP2, MOCS3, CDK17, ACTN1, SLC2A11, OCEL1, CCR10, MAPK8IP2, HLCS, SIRAL2, LANCL3, RAP2A, POLR3F, PHLPP2, CCNF, NALCN, TXNDC11, PDHA1, CCDC32, SYNGR3, SORD, LZTS3, BAIAP3, PRR36, TOM1L1, TCF25, CNTNAP1, CABP1, PLA2G15, OPRL1, RTN1, RPGRIP1L, C17orf100, TTC3, RAC3, TNK1, IQSEC2, RAPGEFL1, GPR173, FAM171A2, GDPGP1, MAP1S, FLYWCH1, CBX7, RUSF1, ANGPTL6, ST8SIA5, GNAZ, GLA, PNMA6A, SLC9A5, HPRT1, ZNF181, SULF2, BMP2, SLC37A1, NRSN2, GPR176, DUOX2, ULK3, NAP1L3, RRP1B, HDAC5, TAF4B, FGD1, SPTB, KCTD2, RRP7A, KCNG2, G6PC3, ZNF668, LMTK3, KCNJ4, PPP1R9B, MMP15, MPP3, TMPRSS9, SHANK3, EIF2AK4, PNPLA3, FAM110A, TLE5, CACNA1H, ZSWIM3, NECAB2, B9D2, PACSIN2, TMUB2, FKBP1A, LIG3, CRIP2, TRIM37, JMJD6, UBE2L3, ZNF287, ARVCF, MLST8, DGCR6, PHLDB3, ZNF304, CDC50B, CYB561, MCOLN1, NHS, XKR7, RSPH14, ACOT9, PTGES3L, CARMIL2, CCDC188, ATP6AP1, ITPKA, USP31, GGN, CNFN, TM9SF2, EPS8L1, TMX3, DESI1, FAM117A, OGFOD1, DEF8, FASTKD5, CHD3, ZNF324B, PDK3
Column: elife-70779-fig8-data2.xlsx-Raw_enrichment_results-Unnamed_1405
Caption: of the adjusted p-value of each term. See also Figure 8—source data 1 and **Figure 8—source data 2**  Enrichment results of the genes in the consensus module (colored ‘turquoise’)

Genes (156): AKAIN1, XRCC1, GTSE1, DDRGK1, MPP2, SAMM50, TGFBR3L, TEDC1, RAB3D, GPX2, GALNT16, LCTL, EARS2, ZC3H7A, HROB, NUP93, CAMSAP3, HPS4, ARMC7, CDK5R1, SH3KBP1, RLIM, GNAZ, TANGO2, TEDC2, HDAC5, CFAP20, ASGR1, TM9SF4, EIF2AK4, ATXN7L3, PCCA, SAMD10, KCNG1, NLGN2, SIX4, LRRC36, RAD51D, SPRED3, UBE2I, GNA11, SYNGR1, FGF14, ACR, PACSIN2, UBXN6, PHLDB3, IPO5, TMX4, FAM133A, HLF, ICAM5, CDC6, ADORA2A, HDHD2, ZNF774, KAT7, GPR173, UNKL, EIF2S3, ZNF324, XYLT2, PRSS8, ZNF749, MEIOC, LANCL3, DRG1, CSNK1G2, PARD6A, CNTNAP1, KREMEN2, LZTS3, RCVRN, DUS1L, RDH13, ZNF521, UNC119B, PNCK, SCAMP5, NTHL1, ZNF574, VAT1, ARMCX3, TRIB3, INSL3, FTO, MC1R, SIRPA, ZNF28, FGD1, BUB1B, ZSCAN1, SYT16, WDR25, KCNAB3, GDI1, MAGED2, RTN4R, RPUSD2, XK, AP1B1, SMG8, LTK, PDXK, ACE, KCNB1, DOK6, STK26, SLC38A8, HAP1, PPP1R12C, AFG2B, DESI1, BABAM1, LOC102724594, ZNF563, DUOX2, ZNF30, CHRNA4, TMPRSS9, PLD6, ZNF66, ZNF821, RSPO4, CBX6, SHISAL1, MAPK1, ZFP90, TSPYL2, MFSD11, PGP, DYRK1A, MRM1, PROSER3, RBBP9, BCR, WDR4, GNG7, GP6, KRABD5, SLC66A2, BECN1, SULT2B1, CLTCL1, RAI2, SHANK3, ZMYM3, CTSA, FAM219B, PABIR2, MEI1, KCTD1, TUBB3, TTLL1, ACYP1, APAF1
Column: elife-70779-fig8-data2.xlsx-Raw_enrichment_results-Unnamed_1406
Caption: of the adjusted p-value of each term. See also Figure 8—source data 1 and **Figure 8—source data 2**  Enrichment results of the genes in the consensus module (colored ‘turquoise’)

Genes (155): JSRP1, TUBB3, PLCB1, CELF5, PPM1F, SCML2, MAGED2, ITGA3, BECN1, JPT1, SCARF2, TEX30, PKMYT1, AAGAB, RPP25, DBNDD1, GFOD2, KCTD1, PKNOX1, PPP1R12C, ZNF772, ACACA, PDZD4, UNC45A, ARMCX2, MGAT3, PCDH19, PRR14L, PRDM15, SEC23B, NF2, CERK, RAB15, SHISAL1, MN1, BCR, ZSCAN18, HROB, UBL4A, SLC35G6, CA11, SLC30A4, ASB16, ARL2BP, EPN3, RTL6, SLC2A11, DEDD2, RNPS1, NPHS1, KIF3B, PSMD7, ZNF267, ZNF468, SRXN1, EEF1A2, TCEA2, UBFD1, STK24, NBR1, CLCN7, ARHGAP44, ZFP64, PRSS36, EPB41L3, NIPA2, MED9, KCNN1, GNG7, SHF, HAP1, NOP56, PLPPR2, DBF4B, PRR36, DISP2, ZNF335, FGD1, SLC38A6, ABHD8, RBFA, CDH3, XK, NEXMIF, ALOX12B, USP51, TSPYL2, MMD, GPC3, ASIC2, BUB1B, DIRAS1, CD226, B4GALT5, SPPL3, ZNF430, LSM12, TBC1D24, KCNH6, BAIAP3, PTPRS, RUNDC3A, DLK1, SEPTIN5, MTHFD1, DDRGK1, ANKS1B, NHSL2, CBX7, RYR1, ZNF74, RBM11, IRGQ, PKD1, ZGLP1, ESRRB, YPEL2, SNAPC2, MBTPS1, FBXO22, HSD11B2, MEI1, B3GALT5, FXYD7, DYNLT3, FASN, MCAT, RPAP1, UPB1, NLE1, RDH13, SLC39A9, CDH2, CTIF, TK1, RSL1D1, PLCXD1, CSNK2A2, ZBTB45, DHPS, KLHL10, DNAAF9, NALCN, PTGES3L, ZNF575, RAD51, SYT5, TRPM2, SREBF2, DEF8, DLG4, EIF1AX, GNAO1, C20orf202, RTL8C
Column: elife-70779-fig8-data2.xlsx-Raw_enrichment_results-Unnamed_1407
Caption: of the adjusted p-value of each term. See also Figure 8—source data 1 and **Figure 8—source data 2**  Enrichment results of the genes in the consensus module (colored ‘turquoise’)

Genes (153): TSPAN7, HSDL1, TP53TG3D, CLDN6, PPP1R12C, FBXW9, RRP7A, ZCCHC3, KLHL34, PPP6R1, ACLY, AFG2B, FAM171A2, PGS1, GPHN, DEF8, UPB1, ZNF526, G6PD, RTTN, IRGQ, L1CAM, TULP2, SREBF2, CX3CL1, TRIM72, UBQLN2, RS1, ZNF233, BLTP3B, POLR2A, ADAM11, VPREB3, MIEF1, B4GALT6, NDRG4, FGD1, GNAZ, DHX40, TAFA5, GNB1L, THAP11, NRG4, C20orf203, TRMT2B, DNAJC5, DOC2B, FZR1, GGA3, PAK5, MAGED2, EFNB2, SAFB, DCTN5, TMEM200C, PTPRA, PDK2, PI4KA, FDX2, TNFRSF13C, ATP6V0D1, RTL1, SCARF2, CACNA1G, GSPT1, GLG1, TUBGCP5, PITPNB, ARL4D, RTL6, G6PC3, ELAC2, AP2B1, IGSF5, VPS39, ZNF845, RCCD1, CSNK1D, LINGO3, GCHFR, C12orf43, TGFBR3L, KNSTRN, TTLL12, NOG, PLEKHD1, ZBTB25, VSTM2B, LOC102724594, ASMTL, SIRAL2, ABCA3, TSHZ2, SCAMP5, ATP6V0C, C15orf61, SLC25A17, ZNF554, MAST3, DEPDC5, CDH22, SLC37A1, ASB16, HPRT1, TADA2A, MAGEE1, SGSM1, KIRREL2, ARSL, SUMO3, FGF14, TMEM132E, ELAVL3, SYT5, SYNGR1, TMUB2, SIRPA, SMIM10L2B, SLC24A3, RTL5, YBX2, NRIP1, DNAAF9, SCRT2, IRF2BPL, CTXN1, TM9SF2, RAI1, CTXN2, AMFR, USP51, RUNDC1, ATRN, MAPK8IP3, DYM, CAPN12, U2AF1, DDA1, PTGES3L, TANGO6, THOP1, CDC50B, ZNF329, ALOXE3, ADNP2, SPATA2, CABP7, CDH2, UNKL, RAB26, CCDC47, ZNF549, DISP2
Column: elife-70779-fig8-data2.xlsx-Raw_enrichment_results-Unnamed_1408
Caption: of the adjusted p-value of each term. See also Figure 8—source data 1 and **Figure 8—source data 2**  Enrichment results of the genes in the consensus module (colored ‘turquoise’)

Genes (156): HDAC5, SHISA9, ZNF653, ATXN7L3, TMEM35A, TNFRSF13C, DBNDD1, NALF1, ST13, CCDC157, PTRH2, IKBKG, HNRNPL, EIF2S1, ATRN, BEX5, LIPG, TMC2, GRB2, ASMT, NLGN4X, CTCF, BAHD1, RPH3AL, SAMD10, CBLN2, ACTR6, ZNRF1, SNAPC2, MEIOC, CAMKK2, CIAPIN1, MAP2K5, PACSIN2, PDE4A, B4GALT6, COX10, ADISSP, ZNF57, DNMT3B, MAGED2, ALG12, PYDC1, TMEM266, GTSE1, PABIR2, CITED1, SYNE4, ADARB1, PCCA, CASKIN1, SLC30A4, ATRX, USP51, SPTB, CLCN7, RBM11, WDR4, PTCHD1, TEX30, NEURL4, LRRC37A3, CASK, SAMD14, NUDT21, DUSP14, BICDL2, EFTUD2, CHP2, PRC1, KCNH4, GSK3A, TIMP2, SYT16, XBP1, HSP90AA1, DGKE, KLHL22, RTL10, ZNF567, MFSD12, RRP1B, CCNF, CCDC177, TMPRSS9, FOXK2, FAM110A, SNAP25, ZNF385C, CACNG8, NUP50, CIPC, GID4, FAHD1, HAS3, DOK5, PTPRM, USP25, EDC4, SNAP29, PCP4, MGAT3, PPEF1, BCR, MPPED1, SEPTIN3, LHB, CA10, NRSN2, KNSTRN, YWHAH, C19orf12, TP53RK, ZNF830, SPIN3, GAREM1, SYT5, ZNF554, TNPO2, RUNDC1, SMIM10L2A, KRABD4, C2CD4C, GTPBP3, ELAVL1, SENP3, CCL3, DUSP3, LZTS3, CDH8, PIK3R2, FBXO22, CABIN1, HES7, HSD11B1L, SLC12A1, ZNF416, SGSM1, MAGEL2, PPP6R1, ADSL, BRSK1, VPS35, ZNF106, KCNN4, BCAS4, GRK3, ADAD2, VAT1, DNASE1L1, RHOV, CFAP61, TMUB2, PDPK1, ZNF285, ZNF544
Column: elife-70779-fig8-data2.xlsx-Raw_enrichment_results-Unnamed_1409
Caption: of the adjusted p-value of each term. See also Figure 8—source data 1 and **Figure 8—source data 2**  Enrichment results of the genes in the consensus module (colored ‘turquoise’)

Genes (154): ARVCF, CHTF8, VPREB3, CDC25B, RPUSD2, CIC, MOV10L1, ZNF180, MIEF1, PRDM15, RGS9, EVPL, PI4KA, SLC7A4, SHC2, ZNF843, TMSB15A, CBLN4, ERVK3-1, LIG4, RAB40B, FAM171A2, RAB3A, MRTFB, PPP1R9B, RSPO4, WFDC1, ELAVL1, ZG16B, NRG4, UNC13A, EFNB2, LYPD5, VPS18, ZNF77, ORC6, TTLL1, ZDHHC22, HLF, RANGAP1, MBOAT7, PDXK, NLGN2, RPS6KA6, NECAB3, PKNOX1, UBQLN2, AKAP1, GNG7, ANO4, NRIP1, SMIM45, PRKCB, GGNBP2, BEAN1, PTGIS, DOC2B, VAMP2, MLST8, TMEM229B, LRRC57, RTBDN, LIAT1, GPX2, ADNP, ZNF556, ZNF839, LONP1, SKOR1, INSM1, HS3ST3B1, RFPL2, CERK, VAT1, TIMM8A, SLC25A17, DBF4B, BRSK1, HROB, SEC14L4, ASXL3, POLR2C, SV2B, ECSIT, MEIOB, ZNF213, BAHD1, ADORA2A, SULT4A1, SOCS7, NCAM2, GRK3, USP51, ADISSP, CTXN2, MPP2, PEAK1, OGFOD1, ZIK1, FXR2, NBR1, CCNE1, CANT1, NMT1, NETO1, CA4, RNF34, ACOT9, DUT, SHROOM2, ADAMTS10, ADAT1, PIP5K1C, KRABD4, LIG3, SLC9A7, NOP56, ISM1, DDX28, SPIN2B, DKC1, LIN7B, NDN, MYO5B, GAREM1, UBL4A, TCEA2, DBNDD1, SLC8A3, IL11, FBXO27, KREMEN1, TRIB3, ATXN7L3, RAB12, SLC16A2, RRP7A, SLC9A6, PDHA1, COL6A1, CARMIL2, NALCN, DDRGK1, MAPK8IP3, SEZ6L, DRG2, ALKBH6, UBE2S, RTL8B, CDKN2D, ZNF829, MTHFD1, TEDC2, ATP6V0A1
Column: elife-70779-fig8-data2.xlsx-Raw_enrichment_results-Unnamed_1410
Caption: of the adjusted p-value of each term. See also Figure 8—source data 1 and **Figure 8—source data 2**  Enrichment results of the genes in the consensus module (colored ‘turquoise’)

Genes (154): COASY, ZC3H7B, ZNF584, FLYWCH1, MYO16, DIAPH2, PAFAH1B3, SLC9A7, TRAF3, CACNG3, ZNF407, ZNF223, KDM2B, ZXDB, SULT4A1, PNPLA5, RAD51D, ARMCX1, LSM12, C19orf73, MTMR4, L3MBTL2, SLC37A1, APPBP2, GALR2, SH3KBP1, RUNDC3A, LRFN1, U2AF1, FGF14, TASP1, DOC2B, CHAC1, ARL4D, UPB1, UBE2S, ZNF74, FGF13, COPS2, SNAP29, TMEM74B, TBC1D24, CDYL2, ZNF317, NBR1, CARM1, PGP, HAUS2, UBQLN2, ZNF263, LILRB5, PVR, RTL8C, FTCD, ZNF426, MATK, CHODL, SYN3, SSBP4, DOK4, NETO2, DIRAS1, CLIP3, GNPTAB, MEAK7, ARG2, GGT7, CACNG5, XYLT2, MRM1, MSL3, CMTM1, NALF1, MOCS3, TTC19, TMEM266, PACSIN2, SLC5A2, SRXN1, DUT, UTP4, TBCD, TBC1D22A, KCNN1, MLLT1, MEIOC, TMUB2, GATD3, SYNDIG1, ADAM11, USP11, SLC35G6, RANGRF, NOL4, TSHZ3, G6PD, TMEM191C, DNAAF9, RAD51, ST8SIA2, EFNB3, B4GALT5, ASXL3, NUP93, MRTFA, MAST1, TCF20, APP, EPOP, ADAM21, PDK3, RASL10A, ZBTB25, SLC35E4, FAHD1, CCDC32, PANX2, ZNF530, AURKA, SNRPN, RLIM, MBD1, LOC102724200, SEZ6L, PTPRA, TRAPPC2, CABIN1, CBX4, ESRP2, CDC25B, TMEM63C, ZNF441, RPH3AL, SYNGR3, CDK16, BRCC3, GPRASP1, ASPHD2, ACBD4, PARD6A, MTCL1, ALKBH5, ZNF875, MMD, LINGO1, VPS53, MADCAM1, TLE6, AMER1, PARN, ZNF57, ZNF628, RAB15, AP5S1
Column: elife-70779-fig8-data2.xlsx-Raw_enrichment_results-Unnamed_1411
Caption: of the adjusted p-value of each term. See also Figure 8—source data 1 and **Figure 8—source data 2**  Enrichment results of the genes in the consensus module (colored ‘turquoise’)

Genes (157): IKBKG, DENND6B, SCARF2, KREMEN2, ZNF628, RHOF, NLE1, ARL2BP, SMIM10L2B, ZC3H12B, CACNG4, TEX30, USP11, NTHL1, KATNB1, PTGR3, GLCE, ACBD4, PNPLA3, ARHGEF9, AMN, RAB39B, CENPV, ADAMTS5, EIF2S1, RALBP1, FAM171A2, THOP1, TIMM50, RRP1B, AMER1, AP1B1, RNF157, SNPH, AP5S1, ARL4D, MAPRE2, ARMCX2, ACACA, SNURF, FAM174B, CHD3, APP, ELK1, ELL, KCNG1, ZFR2, YIPF2, NOMO1, COPS2, GSS, ZDHHC15, MIEF2, TIGD7, UBOX5, LENG9, PCDH19, ZNF77, CCNDBP1, CHP1, NDEL1, MCAT, RAD51, DBF4B, IDH3A, ZNF69, TMEM191C, TBC1D16, ATXN7L3, SLC25A41, PNPLA5, MLX, AP1S2, PIP4K2B, PRR19, NOG, NGB, RUSF1, ATP6V0C, TOM1, TEF, TLK2, ZKSCAN2, PEAK1, ATRN, ZNF562, TAFA5, GEMIN4, SGSM1, ANKRD27, ZNF382, SUMO3, NIP7, CA7, ASB12, ADNP, AKAP5, IRS2, SPIN2B, PARPBP, PANK2, NDUFAF5, LIG4, RNPS1, ZNF132, ZNF569, ZNF41, LOC102724594, TTLL1, PIN1, DCC, PPFIA3, SLC25A17, MAP7D2, OSBP2, ACTN1, CENPN, MN1, CACNA1G, SCRT2, HEXIM1, TRIM37, LANCL3, FRMPD4, MEIOB, HDAC5, RAE1, ZNF229, UBE2L3, RANGAP1, QTGAL, FARSA, GPRASP2, HCN2, LDOC1, RPUSD2, MAST3, PCNT, SLC7A6, POLR2A, ZNF134, UPB1, PHKB, TLE5, MPP3, USP10, HPS4, PKNOX1, NOL4, TTC9, TOMM40, PYGB, LIAT1, GCHFR, GFOD2, EPN1, GALK2
Column: elife-70779-fig8-data2.xlsx-Raw_enrichment_results-Unnamed_1412
Caption: of the adjusted p-value of each term. See also Figure 8—source data 1 and **Figure 8—source data 2**  Enrichment results of the genes in the consensus module (colored ‘turquoise’)

Genes (159): FTSJ1, ASB12, ATP9A, U2AF1, RASD2, SGSM1, OR2C1, EIF1AX, CX3CL1, GALR1, INO80C, SELENOV, RAD51, SLC17A7, GDPD1, CYB561, ADAM11, ALG12, PVR, GINS1, GLRA2, ZNF267, ADAMTS5, RTF1, LBHD2, INPP5J, DTWD1, RNF24, USB1, ZNF287, MMP24OS, AP2B1, PDXDC1, RRAD, FASTKD5, ASB16, MPP2, MN1, DNAJA4, ABCA3, IL17RA, NEFH, DGKE, CA10, LINGO1, AMER1, TTLL12, KIF23, GNA11, GALNT16, ADARB1, SIPA1L3, MYO16, ZNF324B, YPEL1, RHOV, TLE5, PKD1, SBF1, PDXK, PIN1, BEX5, GALK2, GLOD4, TIMM29, SMIM10L2A, MYH10, GEMIN7, ZNF41, FAM110A, SLC25A23, TADA2A, PANK2, HS3ST4, UBE2L3, PRMT7, ADCYAP1, SYN1, VAPA, ELK1, SHFL, ADISSP, EFNB2, TMED8, NLRP2, HEXIM2, PKMYT1, MAP3K9, MEIOC, SAMM50, SENP3, ZFY, PIK3R2, ZC3H7B, ARHGEF7, PSMD12, RUNDC3A, TMEM59L, DHPS, THAP11, ZSCAN5B, MAGEE2, GCHFR, ZC4H2, SPTB, SYAP1, ZXDB, DKC1, MACROD2, NMRK2, VPS53, LASP1, RAB22A, XBP1, GRK3, CSTF2, TMEM229B, PDPK1, SGSH, RBM11, LRRC28, RWDD2B, TSPAN7, KIAA0513, TVP23B, DUSP3, CMIP, RETREG3, ZNF567, CALR, IGF1, ZNF554, MCAT, PRPSAP1, TDRD12, KCNAB3, SIRPA, SYNGR3, GPRASP3, KLHL22, SLC16A2, CSDC2, MOCS3, BCL7A, HEXIM1, TMED6, ZNF551, CCDC106, GABRB3, MAPRE2, POLRMT, PARVB, MBD2, L3MBTL2, NUP50, TMEM145, SLITRK4, ZSCAN29, CBLN1
Column: elife-70779-fig8-data2.xlsx-Raw_enrichment_results-Unnamed_1413
Caption: of the adjusted p-value of each term. See also Figure 8—source data 1 and **Figure 8—source data 2**  Enrichment results of the genes in the consensus module (colored ‘turquoise’)

Paper: PMC9005191 (part 115 of 167)
